Gene lists read by software from the paper's tables and supplementary files (Rummagene). Names were converted to human gene symbols, whatever the organism studied; row order is not kept.

Genes (15): CD247, DDX60, DPF1, IFI44L, IFITM1, IFT172, IL5RA, IRF7, KLHDC7B, PARP9, PRDM16, RAP1B, SKI, SRPK2, STAT1
Column: epigenomes-08-00046.nxml-Table_2-Gene

Paper: PMC11675887
